Paper: PMC9038718
Gene lists read by software from the paper's tables and supplementary files (Rummagene). Names were converted to human gene symbols, whatever the organism studied; row order is not kept.

Column: 41420_2022_832_MOESM1_ESM.docx-0-Symbol
Caption: and cleaved PARP/total PARP levels were increased by sh-LINC00858 (Fig. 1H, and Supplementary Fig. **1A**)  Supplementary Information
Genes (16): PHF20L1 MTFR1 C8orf76 RAB6A SPTY2D1 MIS18BP1 RBIS ATL2 MTDH SDAD1 CYRIB PCNP DENR CEPT1 FAM91A1 UTP23
